Paper: PMC9999515
Gene lists read by software from the paper's tables and supplementary files (Rummagene). Names were converted to human gene symbols, whatever the organism studied; row order is not kept.

Column: 13059_2023_2887_MOESM1_ESM.docx-8-Gene
Caption: wild Asian vine snakes, we investigated the cellular basis of these pigmentation differences (Fig. **1**)  Additional file 1: Fig. S1. Supplementary ultrastructure of skin samples of green and yellow morphs. Fig. S2. Synteny tracker of chromosomes among genomes of Naja naja, Thermophis baileyi, Ahaetulla prasina, Thamnophis elegans, and Zootoca vivipara. Fig. S3. Genome complexity assessment. Fig S4. Maximum-likelihood tree based on whole-genome SNPs. Fig. S5. QQ-plot of all SNPs based on p-value in GWAS analysis. Fig. S6. Linkage Disequilibrium decay rates of A.prasina. Fig. S7. The predicted spatial structure comparison between wild-type and mutant proteins of SMARCE1. Fig. S8. Volcano diagram of gene expression level. Fig. S9. Dotplot of statistically significant GO terms enriched by DEGs. Fig. S10. Morpholino injected and wild-type embryos at 72 hpf. Fig. S11. The uncropped western blot membranes that showed in Fig. 5B. Table S1. Information on the content of main chromatophore-related metabolites. Table S2. The chromosome length of Ahaetulla prasina.Table S3. Statistics for Ahaetulla prasina genome assemblies.Table S4. Statistics of the completeness genomes using BUSCO. Table S5. Quality metrics for A. prasina genome compared to other published snake genomes. Table S6. Statistics of the annotated genes. Table S7. Overview of whole genome sequencing data. Table S8. The top 30 genomic windows of population differentiation (Fst). Table S10. Coding genes within the region of GWAS signals. Table S11. Annotation of 3 missense variants using snpEFF software. Table S12. Summary of protein variation effect prediction. Table S13. Summary of RNA-seq data from 30 skin samples. Table S14. Primers used in qRT-PCR
Genes (8): CCR7, KRT12, KRT15, KRT222, KRT23, KRT25, KRT27, SMARCE1
